Source: Rummagene, which extracts columns of genes from supplementary tables. Genes are given as human symbols even where the study used another organism, and not in the table's order.

Genes (8): CXCL8 GAPDH GPX1 IL6 SOD1 TLR4 TNF UCP1
Column: main.nxml-Table_3-Gene

Paper: PMC11063516
